Paper: PMC10644315
Source: Rummagene, which extracts columns of genes from supplementary tables. Genes are given as human symbols even where the study used another organism, and not in the table's order.

Column: fnins-17-1289027.nxml--Unnamed_0
Caption: significant DE proteins explicitly cited in the text, detailed data are reported also in **Table 1**  Differentially expressed skeletal muscle DE proteins in FRDA as compared to controlsGeneACAT1APOOATP2A2CHCHD3CPT1BFXNGSTM4IMMTMICOS13MT-ND6MYH3MYH6MYH7MYH7BNNTOPA1PDHA1PDHBPDHXPHB1PHB2SAMM50SLC25A11SLC25A12SLC25A20SLC25A3SLC25A4TIMM17BTMEM11TMEM70TNNT1VDAC1VDAC2
Genes (33): MYH7, ACAT1, SLC25A3, TIMM17B, SLC25A11, TNNT1, PDHB, MT-ND6, MYH6, ATP2A2, TMEM11, SAMM50, MICOS13, TMEM70, MYH3, VDAC2, PHB1, PDHX, FXN, SLC25A4, PDHA1, SLC25A12, CPT1B, VDAC1, CHCHD3, SLC25A20, MYH7B, IMMT, GSTM4, OPA1, PHB2, NNT, APOO

Column: Table_1.XLSX-Tabelle1-Unnamed_10
Caption: in FRDA. Detailed proteomics data of the whole DE set can be found in **Supplementary material**  Click here for additional data file
Genes (205): CHCHD3, DLG1, NDUFA10, COX6C, NDUFS2, ACADVL, COX5A, DNM1L, TIMM21, COX7B, RPS6, SLC25A12, ATP5PB, TEX30, NDUFS5, RPL19, NDUFB3, NDUFB5, LRPPRC, ATP5MF, KIF1C, IMMT, COQ5, UQCRFS1, COX7C, TMEM11, RPL13A, MYOZ3, CPT1B, SMYD1, TGM2, RACK1, MYH3, RPS11, RPL36A, RNF185, RPL32, PDHB, NDUFB7, MYOZ1, ATP5PO, RPL35, SRL, CISD1, MTHFD1, MCU, TAPT1, MYO18A, FLNC, ATP5MK, TNNT1, DNAJA2, NDUFB8, UQCRQ, SLC25A11, MCCC1, MYOT, VAMP5, MYH7B, STRIP2, DCTN1, FHOD1, CAPN3, RPL35A, RPL8, NDUFS4, RPS26, ACOT9, SLC25A20, MRPL43, RPL5, RPL9, ATP5ME, MYH7, MICOS13, FXN, RPL27, RPL7, RPL31, RPL13, SDHB, COX7A2, EIF3C, NNT, PDHX, RTN4IP1, ATP5MG, COX6B1, UNC45B, NDUFA2, RPS3A, APOO, IARS1, DHCR24, UQCRC1, UBR3, CAMK2B, GYS1, NDUFS8, NDUFB4, ATP5PD, RPL21, SLC25A4, ATP5MJ, RPL6, RPL27A, RPL29, RPL37, ATP5F1A, RPS24, ATP1A2, KLHL3, PSMD14, ATP5MC1, TIMM50, ACTN2, RPS16, ATAD3B, ACSL1, COA3, COX4I1, EIF3G, NDUFB1, SLC25A3, RPL17, CALML3, VDAC3, ATP5F1B, NDUFA5, RPS15A, LMOD2, DLST, TIMM17B, PRKAB2, DYNC1H1, PDHA1, MYOM1, RPS4X, NDUFA13, RPL15, VDAC1, OPA1, GSTM4, RPL18A, RPL26L1, ACTA1, NDUFA8, MRPL24, NDUFA9, RPS10, CYB5R1, ATP1B1, RPL4, UQCRC2, RPS3, NDUFB10, MRPL44, MYBPC1, RPL23A, NDUFC2, NDUFS7, RPS13, NDUFV3, CAND2, COXFA4, SELENOW, NDUFA11, RPL11, UQCRB, CRYAB, COX11, ASB10, MYH6, SAMM50, RPS2, PHB2, RPL24, RPL26, COX7A1, AIFM1, NDUFV1, NLRX1, CUL4A, PHB1, NDUFS6, RPL28, CYC1, HADHB, RPS5, MCCC2, ATP2A2, VDAC2, RPL23, POLDIP2, ACAT1, MRPL48, COX5B, IDH3A, TMEM70, ZFHX4, RPL3L, OGDH, ARHGEF10L, DLAT, RPL18

Column: Table_1.XLSX-Tabelle1-Unnamed_11
Caption: in FRDA. Detailed proteomics data of the whole DE set can be found in **Supplementary material**  Click here for additional data file
Genes (223): ATP1A2, SRL, NNT, MTHFD1, OPA1, CALML3, RPS24, FITM1, NDUFB4, PHB2, SLC25A12, RPL21, RPL26L1, MYOM1, ATP5PD, NDUFS5, ATP5MF, TAPT1, SAMM50, CAPN3, TEX30, RPL31, RPL27, RPL13A, ZFHX4, IMMT, MT-ATP6, PHB1, NDUFA8, NDUFA9, RPL7, TIMM21, RPS11, ACTN2, HADHB, IARS1, NDUFB8, EIF3C, ACOT9, RPL5, NDUFA5, RACK1, DNAJA2, NDUFV3, MYOT, MT-CO2, NDUFS4, UQCRFS1, NDUFA3, RPS17, SELENOW, RPS15A, DNM1L, NDUFA10, COX7A1, ATP1B1, CAMK2B, GSTM4, DCTN1, MCU, MT-ND6, ATP5PO, CAND2, GYS1, FLNC, TNNT1, ATP5MK, RPL18, LMOD2, SLC2A4, MCCC1, CYB5R1, RPL15, COX7C, DYNC1H1, RPS3A, SMYD1, NDUFB1, RPS5, ATP5F1B, CHCHD3, NDUFA13, TIMM17B, ATP5MG, MYO18A, COX6C, COX7B, OGDH, NDUFS6, RTN4IP1, NDUFV1, UQCRQ, RPS13, NDUFB3, RPS3, RPL23A, LRPPRC, RPS18, RPL23, RPL7A, ASB10, RNF185, MRPL48, ATAD3B, ATP5PB, RPL3L, MRPL24, PDHA1, COX7A2, TIMM50, MT-ND5, NDUFA2, DLG1, NDUFS3, SKIC2, COX6B1, UQCRC1, H2BC26, COQ5, NDUFS7, RPS16, SLC25A3, COX5B, ACAT1, RPL18A, CRYAB, RPL26, COX5A, CISD1, TGM2, ATP5MC1, ATP5MJ, UNC45B, RPL4, RPS4X, MYH7B, SLC25A20, NDUFB10, COA3, RPL6, RPL37, VAMP5, DLST, MRPL43, RPL24, DNAJA3, CYC1, VDAC2, COXFA4, PDHX, RPL19, AIFM1, CPT1B, SDHB, NDUFB7, ATP5ME, EIF3G, RPL35A, NDUFA6, RPL35, MICOS13, RPL32, UBR3, COX11, COX4I1, TMEM11, UQCRB, POLDIP2, DHCR24, FXN, RPL29, RPL8, DLAT, RPL11, NDUFS8, APOO, NLRX1, CAPZB, MRPL44, MYBPC1, MYOZ3, RPL28, NDUFB5, RPL36A, VPS53, MYH6, PDHB, UQCRC2, ACSL1, NDUFS2, MYH7, ATP2A2, RPS10, PRKAB2, RPS26, MCCC2, RPS6, VDAC1, RPS9, TMEM70, STRIP2, ACADVL, NDUFA11, FHOD1, KLHL3, RPL17, PSMD14, CUL4A, IDH3A, SLC25A4, RPS2, ARHGEF10L, ATP5F1A, NDUFS1, RPL13, KIF1C, MYOZ1, MYH3, NDUFC2, SLC25A11, VDAC3, ACTA1, RPL27A
